Paper: PMC11588910
Gene lists read by software from the paper's tables and supplementary files (Rummagene). Names were converted to human gene symbols, whatever the organism studied; row order is not kept.

Column: 13421_2024_1532_MOESM1_ESM.docx-6-Table_S_7_1_Mean_accuracy_SE_and_t-test_outcomes_for_the_comparison_between_differential_and_equal_probe_value_conditions_in_the_WM_phase; 13421_2024_1532_MOESM1_ESM.docx-7-Table_S_7_2_Mean_RT_SE_and_t-test_outcomes_for_the_comparison_between_differential_and_equal_probe_value_conditions_in_the_WM_phase
Genes (5): SP1, SP2, SP3, SP4, TFF2
